Gene lists read by software from the paper's tables and supplementary files (Rummagene). Names were converted to human gene symbols, whatever the organism studied; row order is not kept.

Genes (140): ABCA1 ABCC6 ACE ACTA1 ACTC1 ACTN2 ADAM17 ADAMTS7 ADRB1 ADRB2 AGT AGTR1 AKT1 ANKRD1 APLN APLNR AR CAMK2D CAV3 CDC73 CIB1 CNBP CSRP3 CTSL CXCL12 DMD DMPK DSC2 DSG2 DTNA EDN1 EFEMP2 ESR1 FHL1 FKTN FNIP1 GATA4 GATA6 GDF15 GJA1 GLA GPX1 GSTP1 HCN4 HDAC2 HIF1A HJV HOPX HRAS HSD11B1 HSD11B2 ID1 ID2 ID3 IGF1 ILK JPH2 KHK KLF15 KRAS LAMA4 LDB3 LIF LMNA LTA MAPK14 MEF2A MIB1 MMP2 MPO MPZ MSTN MTPN MYBPC3 MYH6 MYH7 MYL2 MYL3 MYOCD MYPN MYZAP NAB1 NDUFAF1 NF1 NFATC1 NFATC2 NFATC3 NFATC4 NFKB1 NKX2-5 NOS1 NOS3 OBSCN PDE3A PIK3CG PIM1 PITX2 PKD1 PLN PPA2 PPARD PPARG PPP2CA PPP3CA PPP3R1 PRKAG2 PTEN PTPN11 RAC1 ROCK1 RXRA RYR2 S100A1 SCN5A SF3B1 SGCD SLC2A4 SPP1 SPRY1 SYNE2 TAFAZZIN TBX2 TBX20 TGFB3 TLR4 TNF TNNI3 TNNI3K TNNT2 TPM1 TTN TTR TXN TXNIP UGDH UTS2 VCL VEGFA YARS2 ZNF687
Column: oncotarget-08-103393-s002.xlsx-OMIM-CMH10
Caption: using the HPO term “left ventricular hypertrophy” [12] and “myocardial hypertrophy” related OMIM terms (**Supplementary Table 2**)

Genes (116): ABCA1 ABCC9 ACTC1 ACTN2 AIP ARL6 B3GALNT2 B3GAT3 B4GAT1 BAG3 BBIP1 BBS1 BBS10 BBS12 BBS2 BBS4 BBS5 BBS7 BBS9 CACNA1D CEP290 COL4A1 COQ9 CRPPA CRYAB CSRP3 DAG1 DES DMD DOLK DSG2 DTNA EPG5 FHL2 FKRP FKTN GATA4 GATA5 GATA6 GATAD1 GJA5 GLA GMPPB GNAS GPR101 GYS1 IFT172 IFT27 JPH2 KCNA5 KCNE1 KCNE2 KCNJ2 KCNJ8 KCNQ1 LAMA4 LARGE1 LDB3 LMNA LZTFL1 MIB1 MKKS MKS1 MT-CO1 MT-CO2 MT-CO3 MT-ND1 MT-ND4 MT-ND5 MT-ND6 MYBPC3 MYH6 MYH7 MYH7B MYOZ2 MYPN NEXN NKX2-5 NKX2-6 NPHP1 NPPA NUP155 PITX2 PLN POMGNT1 POMGNT2 POMK POMT1 POMT2 PRDM16 PRKAG2 PSEN1 PSEN2 RAF1 RBM20 RXYLT1 SCN2B SCN3B SCN4B SCN5A SDCCAG8 SDHA SGCD SMAD3 TCAP TMPO TNNC1 TNNI3 TNNT2 TPK1 TRIM32 TTC8 TTN TXNRD2 VCL WDPCP
Column: oncotarget-08-103393-s002.xlsx-HPO-TPM1
Caption: using the HPO term “left ventricular hypertrophy” [12] and “myocardial hypertrophy” related OMIM terms (**Supplementary Table 2**)

Paper: PMC5732736
